Paper: PMC9296070 (part 6 of 21)
Source: Rummagene, which extracts columns of genes from supplementary tables. Genes are given as human symbols even where the study used another organism, and not in the table's order.

Column: cd-21-0291_supplementary_table_4_suppst4.xlsx-BrMET024-3-Ensembl_Gene_ID
Caption: Click here for additional data file
Genes (387): PCIF1, ATP6V1G3, ZNF547, PHACTR2, HMCN1, SIRT1, SLFNL1, P3H2, ZNF469, SENP7, SLC8A3, ARPC1A, KIF21B, RNFT1, MIA3, PLAGL1, SLC25A20, HIC2, FRMPD2, C1QL1, GMPS, GANAB, CCM2L, WDR17, PAN2, MAGI1, ADGRF1, ZNF438, FAM153A, TRAPPC14, DIDO1, NBEAL2, MMP24, TMEM156, ZNF678, PPP1R10, RYR2, PYCR3, WDR91, SLC39A11, MAD1L1, DNAJB12, GARIN3, ITIH1, EFNA2, NLRP9, CDHR2, SYNE1, TEKT4, SMNDC1, CLTCL1, PUDP, AMMECR1L, SPATS2L, HERPUD2, NUPR1, RRP1, ZSCAN16, EFHC2, PPAT, SPAG9, SYT9, NCAN, KIAA1549L, FBXW11, HERC3, ALKAL2, UBE4B, RNF10, SLC60A2, SENP6, ADGRV1, PKD1, NSUN2, CLTC, UGGT1, PTX3, SERPINA3, SAMD14, RBMXL2, TAF3, CDH23, TJP3, OR52B6, ABCB8, RNF14, CD1E, LRRTM1, GPR161, CATSPERE, GIT2, L3MBTL2, KIF20B, PLA2G12A, ADAMTS17, POLA1, DYNC1H1, FANCD2, NXF2, EGLN1, KIR2DL3, PLCB4, POLI, NTRK3, MAPK6, DPYSL4, MST1R, ALDH3A1, TTC27, TOMM20, OSMR, SLC10A5, RIMBP3, FXR1, CCNYL1, CLHC1, SYNE2, MICALL2, ARFGEF1, DRC11, KIF21A, LSS, GRIK1, OR10T2, SMC1A, BRINP3, MYBPC1, LAS1L, RIMBP3C, OR2M2, EIF2AK4, DHX29, MYLK, UQCR10, SNX18, TSPAN6, WDR54, ZZEF1, SHISA2, OLFML2B, ERCC6, GPN1, RIMBP3B, CHD5, NGDN, PHYHD1, ADGRB1, NXF2B, SI, MALT1, PDE6A, MTMR12, FOXA2, TRUB2, FKBP14, MXRA7, PRICKLE4, ITIH5, DDX25, LY86, HEPH, TRAPPC8, LMOD3, TMEM263, ZBTB1, RNF31, SLITRK5, CRELD1, PNKP, ELAPOR1, APC, SMG8, CDH10, TXLNA, CHST2, FUS, RIPK2, HRNR, ARPC4, ZNF417, SOX14, GPR183, METTL27, KRTCAP2, NID2, NUP93, CHRNB2, SLC22A6, SERPINA9, MZT2A, GATA3, COL4A3, WNK1, TAAR2, SLC45A3, SSX2IP, KIAA1549, ARID1B, DND1, FBXO24, KMT2C, SLC27A6, MLXIP, LAMA5, ARHGAP19, EPB42, ENPEP, IL17RC, HEXIM2, MICALL1, E2F3, IKZF3, HNRNPLL, RNF213, HECW2, PLXNB1, LTN1, KCNQ2, ZNF713, ATRN, PITRM1, HOXB13, FBN1, DAGLA, TTC21A, SLIT3, MRE11, MYO1E, COL27A1, CCIN, ABCB11, ERAL1, KIAA1328, CAMK1D, RFX7, ZFR, BBS4, SLC2A3, GEMIN5, ITGAM, SOX30, EDEM3, POTEF, KMT2B, TMBIM6, HIPK2, AUP1, SPRYD3, C12orf43, LRP1B, CABIN1, WDR72, CDYL2, TLL1, MBD1, NIPSNAP2, H2AC20, MTHFS, KIF11, TGFBI, APBB1, OR5A1, SLC45A4, MRTFB, SLC6A15, PLXNA1, SNX20, DCAF1, TMUB2, SPOUT1, HIP1R, CPXM2, CDC7, SKIL, PCDH9, CD93, TMCC2, GPR6, GDF5, ZFP37, POGZ, FRMD4A, ZNF594, HEATR5B, KLF15, SSB, SGCZ, EXOC4, PI4KB, KIR2DL1, BAZ2B, MYO1D, ALPI, DOCK3, WDR3, TRO, GHRHR, ZNF175, TTC14, FAM50B, CASKIN2, VPS35L, TIMD4, BTN3A2, SORT1, NSUN3, PRDM1, MED12L, RAG2, MSMP, LBP, SPG7, RIF1, ABCA10, RBFOX1, MZF1, HCN1, BRI3, RIC1, RIT1, NEK5, ALDH1L1, GATA6, SPTBN4, LRCH3, ARAP3, KCNC3, AGBL2, HOXB1, CA8, LHX2, PHKB, SAP30, ZP2, COX8A, CNPY4, NOS1AP, PCNT, ITGB1, ADRB1, ORMDL1, CLEC6A, RCOR1, TECRL, CD300LF, RGPD8, COL12A1, DACT1, FOXD4, ZNF225, U2AF1L4, CCAR1, CNGB3, TPRA1, IPO13, STRADB, LRRC23, NPC1L1, CHEK2, SOX8, IFT80, WASHC2A, AHCTF1, NAT16, CCNB3, SCN4A, TAFAZZIN, EHD1, BCAR3, SEMA4B, ZNF124, SNCAIP, TSHZ3, ZNF800, ZMYND8, ATAD3A, PNO1, DCST2, NUP214, FANCM, SGK3, KIF13B, RRP8, PTOV1, PLCE1, JAG1, WNK4

Column: cd-21-0291_supplementary_table_4_suppst4.xlsx-BrMET024-3-Gene_Name
Caption: Click here for additional data file
Genes (388): METTL27, SLC39A11, SLIT3, DAGLA, OR2M2, NAT16, ZNF547, ARHGAP19, NIPSNAP2, CASKIN2, ALDH1L1, MICALL1, ABCB8, RIC1, PLXNA1, WDR17, POLI, LHX2, MED12L, DYNC1H1, SLC6A15, GANAB, MYBPC1, CPXM2, EIF2AK4, PCIF1, CLEC6A, SIRT1, SLC45A3, RRP1, PLCE1, CABIN1, MAGI1, TTC14, RGPD8, PNO1, SI, PHYHD1, MRE11, ATAD3A, FANCM, AGBL2, TIMD4, DNAJB12, KIR2DL3, SMNDC1, FUS, MYO1E, TRAPPC8, SMC1A, UBE4B, EGLN1, RIMBP3, TEKT4, ZP2, TECRL, KIAA1549, NSUN3, FRMPD2, CCNB3, CCIN, TMEM263, KRTCAP2, MALT1, COL4A3, SNX18, GPR6, SLC27A6, ATP6V1G3, ZSCAN16, NOS1AP, CRELD1, SNCAIP, SCN4A, FOXA2, ELAPOR1, PNKP, FOXD4, SLC22A6, MTHFS, MXRA7, PTX3, PHACTR2, MICALL2, CNPY4, POGZ, RRP8, CCNYL1, WNK4, CHRNB2, NXF2B, VPS35L, KMT2B, TPRA1, HEXIM2, EXOC4, ZNF800, RNF14, PRICKLE4, RNF31, WDR3, LRRC23, ALDH3A1, GEMIN5, KMT2C, BCAR3, ADGRB1, HRNR, BRINP3, SPTBN4, WDR91, SAP30, SGCZ, LRRTM1, KIF13B, MAD1L1, HCN1, GDF5, SPAG9, TRUB2, SLITRK5, HNRNPLL, CCM2L, H3C2, ZNF469, DACT1, BRI3, TGFBI, OR5A1, FBXO24, ZFR, RBFOX1, CLHC1, FAM50B, HERPUD2, ITIH5, NLRP9, FANCD2, DHX29, ORMDL1, CATSPERE, ZNF594, SLC2A3, TAF3, FRMD4A, GATA3, OSMR, EFHC2, TMCC2, NPC1L1, MYO1D, SERPINA9, TSHZ3, SKIL, LRP1B, KCNC3, SPATS2L, RIMBP3B, LRCH3, OR52B6, DND1, GPN1, ALPI, COX8A, PHKB, PPAT, CDC7, HEPH, MLXIP, FXR1, GMPS, MZF1, SLC45A4, SSB, LTN1, GPR183, OR10T2, SERPINA3, SGK3, SYT9, TAAR2, MZT2A, SYNE1, PRDM1, FAM153A, C1QL1, PI4KB, KLF15, HIPK2, PDE6A, UQCR10, ZNF438, RIMBP3C, MTMR12, ABCB11, ZBTB1, SHISA2, CDHR2, ITGAM, SLC10A5, CD1E, RIF1, LMOD3, PYCR3, ABCA10, WASHC2A, RIPK2, DCST2, DOCK3, STRADB, ATRN, DCAF1, SAMD14, KIF21A, LBP, ZNF225, BBS4, SLC25A20, TSPAN6, ZZEF1, AHCTF1, TMBIM6, GARIN3, ITIH1, KIAA1549L, MBD1, LAMA5, PAN2, SLC60A2, RNFT1, HIP1R, NBEAL2, CCAR1, ARID1B, TJP3, NGDN, APBB1, NUP214, ERCC6, KCNQ2, SPG7, GIT2, RAG2, RFX7, TMEM156, MSMP, KIAA1328, HERC3, CNGB3, RBMXL2, ADGRV1, RNF10, WDR72, ADGRF1, DRC11, CDYL2, AMMECR1L, MST1R, SOX8, SMG8, FKBP14, COL27A1, ZNF417, DIDO1, ERAL1, EPB42, PITRM1, CD300LF, RCOR1, NID2, PUDP, NXF2, FBXW11, WDR54, TTC21A, EDEM3, APC, COL12A1, ARPC1A, ALKAL2, NSUN2, KIF20B, KIF11, IKZF3, HIC2, TOMM20, HMCN1, ADRB1, LSS, NCAN, LY86, P3H2, GHRHR, E2F3, NEK5, CD93, MRTFB, SPRYD3, SLC8A3, TCEAL6, SNX20, IPO13, SOX14, GRIK1, FBN1, SPOUT1, POTEF, POLA1, PLA2G12A, DDX25, MAPK6, MMP24, PPP1R10, SORT1, TLL1, BAZ2B, GATA6, IFT80, ARPC4, PLAGL1, L3MBTL2, NTRK3, CA8, ZNF713, ZFP37, LAS1L, CHST2, PLXNB1, HECW2, ZNF175, U2AF1L4, ADAMTS17, MYLK, CLTC, BTN3A2, UGGT1, TTC27, SYNE2, ZMYND8, SSX2IP, RYR2, SENP6, DPYSL4, PTOV1, CDH23, OLFML2B, WNK1, PCDH9, CAMK1D, EFNA2, CDH10, SENP7, TRO, CHD5, ARAP3, CHEK2, TXLNA, TMUB2, ZNF678, HOXB1, ENPEP, JAG1, TRAPPC14, HEATR5B, PKD1, NUP93, RNF213, H2AC20, HOXB13, SOX30, SEMA4B, CLTCL1, SLFNL1, PCNT, EHD1, ITGB1, GPR161, RIT1, KIF21B, PLCB4, KIR2DL1, MIA3, IL17RC, ZNF124, ARFGEF1, AUP1, NUPR1, C12orf43

Column: cd-21-0291_supplementary_table_4_suppst4.xlsx-BrMET025-1-Ensembl_Gene_ID; cd-21-0291_supplementary_table_4_suppst4.xlsx-BrMET025-1-Gene_Name
Caption: Click here for additional data file
Genes (232): OR52D1, OR4Q3, CA10, RAB3C, NFATC1, SHOX2, IRGC, PKD1L1, ZNF469, OR51B5, ARID2, VWA8, SPANXD, KIDINS220, FLG, RASA2, DNMT3A, ITGB8, ZNF229, KHDRBS3, FAT2, NCOA3, SCN2A, CACNA1B, TRPA1, PLEKHG2, ZNF831, ARSG, ZNF431, RAD21L1, DDIAS, UGT2B11, PRAMEF1, GUCY2F, LRRC38, RYR3, CHRNB2, F2, MAGED2, DIAPH2, INSC, ADAMTS19, DENND2B, DUSP22, SLC18A2, THNSL2, NOS1, SH3TC2, DIDO1, ING3, ZGRF1, KCNQ3, DPY19L2, SYK, GJB5, CSMD1, AGPS, TENM2, HAO2, TRAF3, HSPG2, OR2G3, SLC2A9, PDCL, SHB, CEP164, ARL5B, GGA3, GMEB1, TPTE, ZNF804A, COLEC11, COL22A1, MED29, EVPL, ZIC4, OR14J1, DLX4, GPR162, KCNJ2, CCNA1, DCX, POTEI, ANO5, LRRTM1, DDX43, DST, NOX4, BRSK2, CAMTA1, NCOA4, FEZ2, POLQ, MAP1B, CSMD3, LIPI, GAL3ST3, PTAFR, PER3, IPO4, RFC2, C3orf52, TACR2, COL3A1, KASH5, LCE4A, PTGS1, FHOD3, BAZ1A, TGOLN2, ZNF282, WRN, ADAD2, TAS2R3, RUBCNL, OR4C16, MAGEB10, GREB1, KIF13B, FHL5, GAS7, LBP, EHD1, ZNF285, SETX, MROH7, SOCS4, MYF5, GPR27, SERPINB11, SMYD3, RBFA, ST8SIA3, PREX1, CIDEC, FOXI2, LCA5, WT1, MAP3K8, FBXL7, SCCPDH, DHX8, REL, HOXA4, EYS, SQSTM1, SMURF2, RYR2, RAPH1, SCN4A, SLC10A5, ABCA10, GFRAL, PITPNM2, DCHS2, CNGB3, GRIA4, SDE2, CRYGA, PTPRD, ARID1A, SYNRG, SOX21, CPXM2, PLXNB1, OR9Q2, POMT1, OR1E1, FAM47C, HUWE1, MYO1A, ITGAX, UBE2U, VWA3A, KCNB2, CACNB4, VWC2, PTPRC, URB2, GUF1, MSX2, CPAMD8, PHIP, OR4N5, ARHGEF5, AMZ1, POGK, CHAF1A, FHOD1, TBC1D3I, MEIS1, PSG7, AQP10, APOB, NLRP11, TMEM72, FAM184B, OR5D14, OR51I2, WNK4, MYOM2, ADAMTS16, ANKRD42, OPRM1, COL5A1, PCDHGB5, FBXL17, CAT, ZP4, ZNF43, CCDC83, RABGAP1L, ZC3H7A, OR5F1, SLC25A14, C6orf118, KMT2E, SKI, PRDM2, EIF4G3, MYBPC2, JAKMIP2, BARX2, RBL1, TP53, RAB11FIP1, H1-2, SCN7A, CLIP2, TPD52L3, FCRL2, MMD2

Column: cd-21-0291_supplementary_table_4_suppst4.xlsx-BrMET025-2-Ensembl_Gene_ID; cd-21-0291_supplementary_table_4_suppst4.xlsx-BrMET025-2-Gene_Name
Caption: Click here for additional data file
Genes (243): MAPK4, CLIP2, MROH7, MMD2, PTX3, EVL, ST8SIA3, FBXL7, PDCL, BARX2, C6orf118, DPY19L2, RIMS2, CLP1, WT1, CHD6, VWC2, CNTNAP2, KLHL13, POGK, ADAMTS19, DHX8, TPTE, GFRAL, COL3A1, OR51B5, OPRM1, TAS2R3, HOXA4, RABGAP1L, SMS, URB2, MARCHF10, ZNF43, RBIS, RFC2, NCOA3, SKI, FEZ2, SHOX2, ZNF804A, TACR2, UBE2U, PRAMEF1, CHRNB2, PRDM2, POTEI, SMYD3, POLQ, CRYGA, MLC1, ELF4, PRKX, SYT3, FAT2, TRPA1, INSC, SCN4A, MAGEB1, DUSP22, FRMPD4, KIF13B, SYNRG, ZNF229, FCRL2, KIF26A, CSMD3, CCDC138, WNK4, BAZ1A, GREB1, CPXM2, LIPI, NRK, UGT2B11, PTPRC, RASA2, PJA1, SLC18A2, ZP4, NFATC1, MYF5, NSDHL, VWA8, FOXI2, ZNF469, HSPG2, MAST3, CLEC5A, NCOA4, RNF135, JAG2, DMD, FAM120C, TP53, IQSEC2, EIF4G3, NCAPH, OR4N5, ADAMTS16, RAB3C, SCN7A, LCE4A, JAKMIP2, PTPRD, ING3, OR5D14, FAM47C, CACNB4, UTP25, CSMD2, RYR3, SDE2, OR9Q2, SETX, COL22A1, SCN2A, GNL1, CCNA1, CHAF1A, MSX2, EIPR1, MDGA2, ELMO1, WRN, COL15A1, DCHS2, RPL10, SSH2, KLHL22, PLEKHG2, COLEC11, PCDHGB5, F2, LCA5, ZIC4, HTATSF1, GK, TPD52L3, TMEM72, DOCK11, GDPD2, KLHL34, RAB11FIP1, TSHZ3, LEPR, CEP164, OR2G3, CACNA1B, TBC1D3I, GGA3, GAS7, SYK, DENND2B, DIDO1, GPR162, C3orf52, VWA3A, NOX4, THNSL2, DDIAS, PSG7, SLC9A6, ZNF282, DNMT3A, ZGRF1, RAD52, AQP10, EVPL, ARHGAP4, OR14J1, CCDC83, OR51I2, TRAPPC5, POPDC3, CNGB3, FHL5, CA10, SERPINB11, RAD21L1, MED29, MAP1B, SMURF2, F8, SLC25A14, KIDINS220, FAM184B, BRWD3, DIAPH2, ARHGEF5, LRRTM1, KCNB2, TRAF3, ABCA10, DCX, APOB, GPR27, NOS1, TMLHE, IRGC, AMZ1, PITPNM2, PER3, KHDRBS3, MAGED2, ZNF285, LBP, IPO4, MYOM2, CIDEC, GAL3ST3, OR4C16, BRSK2, OR5F1, ANKRD42, KASH5, RYR2, CSMD1, SOCS4, IKBIP, AGPS, ZNF831, SLC2A9, PCDHB6, ARSG, KCNJ2, TGOLN2, FER1L5, PTGS1, HUWE1, RAG1, GRIA4, DST, FBXL17, DPYS, ITGB8, EHD1, ARID2, EDNRB, GUF1, BRS3, PNPLA8, COL4A5

Column: cd-21-0291_supplementary_table_4_suppst4.xlsx-BrMET025-3-Ensembl_Gene_ID; cd-21-0291_supplementary_table_4_suppst4.xlsx-BrMET025-3-Gene_Name
Caption: Click here for additional data file
Genes (248): TPTE, EHD1, DST, KNTC1, MDGA2, PER3, TPD52L3, RABGAP1L, IQSEC2, COL3A1, KIDINS220, VWA8, PRKX, LEPR, NOS1, ITGB8, C3orf52, RPL10, FAT2, CLIP2, PNPLA8, FRMPD4, ARID2, CA10, GAS7, CACNA1B, HOXA4, CNGB3, CLEC5A, KLF13, EIF4G3, TP53, PTGS1, LCE4A, MAGEB1, RFC2, SMURF2, ZIC4, TAS2R3, MARCHF10, EIPR1, FBXL7, OR9Q2, ANKRD42, MAP1B, SETX, CCDC83, CPXM2, GFRAL, MMD2, TRIM29, DENND2B, KIF13B, UBE2U, UGT2B11, RASA2, FBXL17, SKAP1, MROH7, CEP164, INSC, FEZ2, CSMD3, EVPL, RAB3C, DDX54, MAPK4, KHDRBS3, ZNF469, FHL5, OR5D14, SOCS4, ELF4, KCNB2, LBP, GAL3ST3, WNK4, OPRM1, F8, NCAPH, POTEI, PRAMEF1, SYNRG, PSG7, CRYGA, FOXI2, BAZ1A, POGK, PLEKHG2, RAD21L1, ING3, DCHS2, MYLK3, OR4C16, DNMT3A, PTX3, SDE2, BRWD3, TMLHE, COLEC11, IKBIP, PCDHGB5, KASH5, GREB1, MAGED2, LRRTM1, SLC18A2, URB2, GRIA4, FAM184B, MSX2, SLC25A14, LIPI, CHAF1A, PITPNM2, GK, DPYS, THNSL2, MLC1, MYF5, KCNJ2, SYT3, WT1, RYR2, APOB, RAB11FIP1, CACNB4, GUF1, RIMS2, EDNRB, ST8SIA3, RAD9B, TACR2, VWA3A, TSHZ3, KIF26A, DMD, DPY19L2, KLHL13, OR2G3, IPO4, SYK, GNL1, JAG2, PTPRC, ZP4, TBC1D3B, NCAPD3, EVL, DIAPH2, OR4N5, PTPRD, SCN7A, SLC2A9, FCRL2, BRSK2, AMZ1, ARHGAP4, NCOA3, ZNF43, FAM120C, ZNF282, ZNF229, UTP25, ADAMTS16, DHX8, COL19A1, CCNA1, TBC1D3I, TRPA1, OR51I2, NCOA4, TRAF3, PCDHB6, C4orf54, NFATC1, SMYD3, POLQ, PJA1, CIDEC, OR5F1, TGOLN2, DMBX1, ZNF831, MYOM2, DIDO1, IRGC, FOXD1, LCA5, B4GALNT4, AGPS, HTATSF1, SHOX2, TMEM72, SKI, OR51B5, VWC2, ZNF804A, XKR9, BARX2, WRN, EPHB6, NRK, SCN4A, ADAMTS19, DUSP22, CNTNAP2, HSPG2, CLMP, KALRN, RYR3, SLC9A6, GDPD2, CSMD1, CCDC138, ARSG, PDCL, F2, DCX, TRAPPC5, SERPINB11, KLHL34, SCN2A, HUWE1, GGA3, CLP1, NOX4, ELMO1, PRDM2, CHRNB2, DDIAS, NSDHL, FAM47C, MED29, ADAMTS12, OR14J1, CSMD2, GABRA5, ZNF285, COL22A1, GPR162, GPR27, ZGRF1, JAKMIP2, ARHGEF5, DOCK11, ABCA10, C6orf118

Column: cd-21-0291_supplementary_table_4_suppst4.xlsx-BrMET027-1-Ensembl_Gene_ID
Caption: Click here for additional data file
Genes (85): GREB1, CD38, CHAC1, ID1, CFAP61, WDR11, LIMA1, FAT2, GIMAP7, CDC50A, DMRTC2, CYP4A11, GHSR, MLF2, LTBP4, AMER1, QTMAN, NLRP3, PPID, NOL8, BNIP5, SAMSN1, H1-6, ATP10A, MC2R, RC3H1, GORASP2, ACACA, TP53, CCDC186, KRT34, GSDMD, CLK2, EIF3M, SLITRK2, SPEN, FXR1, TNIK, HSCB, PI16, HOXA11, ETS1, GTF3C3, ADGRB3, CNOT3, NRXN2, ALOX5, WAPL, LRP4, PAX9, CFAP77, SDK1, HSF4, DSG1, ANKRD42, PGLYRP4, IFT80, PALS2, DDX56, GRM3, GPRC6A, SLAMF1, BICDL2, PTPRB, ZAN, NEFM, OR8J1, DNAH9, NDUFA13, LMAN1L, TBC1D10C, TG, ITIH6, LRP1B, HECW1, GPATCH1, ADGRV1, ST13, LRRC26, F5, DARS1, CD80, CYP4A22, KANK1, ZSCAN5A

Column: cd-21-0291_supplementary_table_4_suppst4.xlsx-BrMET027-1-Gene_Name
Caption: Click here for additional data file
Genes (84): ATP10A, ADGRV1, GREB1, CYP4A22, HECW1, CDC50A, ANKRD42, DNAH9, MLF2, NLRP3, PAX9, TBC1D10C, IFT80, CLK2, ALOX5, CFAP61, LRRC26, CYP4A11, LRP1B, NEFM, GPATCH1, ZSCAN5A, HSF4, CD38, DSG1, SLITRK2, PTPRB, AMER1, ID1, ZAN, LTBP4, CCDC186, LRP4, SDK1, GSDMD, NRXN2, F5, LIMA1, QTMAN, ITIH6, WAPL, NDUFA13, SAMSN1, CNOT3, GRM3, GTF3C3, CFAP77, FXR1, TG, KRT34, DMRTC2, H1-6, KANK1, BNIP5, FAT2, EIF3M, GIMAP7, GORASP2, CD80, TP53, CHAC1, PI16, SLAMF1, PPID, ST13, RC3H1, HOXA11, GHSR, DDX56, OR8J1, ETS1, ADGRB3, DARS1, LMAN1L, ACACA, BICDL2, PGLYRP4, TNIK, MC2R, NOL8, GPRC6A, SPEN, WDR11, HSCB

Column: cd-21-0291_supplementary_table_4_suppst4.xlsx-BrMET027-2-Ensembl_Gene_ID
Caption: Click here for additional data file
Genes (92): NOL8, ID1, SLAMF1, NRXN2, YIF1B, GRAMD1C, TENT4A, MLF2, SLC35C1, ARHGAP15, GRM3, BNIP5, PALS2, TBC1D10C, CLK2, SPEN, BICDL2, F5, TNIK, LMAN1L, DMRTC2, HECW1, KANK1, LRP1B, KNTC1, LTBP4, ZAN, PI16, ACACA, HSF4, TTC39B, GTF3C3, SLITRK2, DDX56, NLRP3, GSDMD, PAX9, GPRC6A, FXR1, SDK1, IFT80, ATP10A, CFAP77, GHSR, DLGAP5, CNOT3, ALOX5, NEFM, HSCB, TG, PCDH15, LRRC26, NEDD1, ST13, PGLYRP4, PTPRB, KRT34, GORASP2, CDC50A, CCDC186, CD80, MC2R, LRP4, C8B, SAMSN1, ADGRV1, ANKRD42, GIMAP7, CYP4A11, CYP4A22, NDUFA13, LIMA1, EIF3M, CFAP61, PSMB4, ZSCAN5A, DSG1, WAPL, H1-6, LUZP2, FAT2, WDR11, GPATCH1, CD38, QTMAN, CHAC1, ADGRB3, ETS1, ITIH6, RC3H1, HOXA11, ALG5

Column: cd-21-0291_supplementary_table_4_suppst4.xlsx-BrMET027-2-Gene_Name
Caption: Click here for additional data file
Genes (91): NEFM, GORASP2, SAMSN1, GIMAP7, C8B, ATP10A, CNOT3, ANKRD42, TENT4A, YIF1B, GRM3, ARHGAP15, GPATCH1, LMAN1L, ETS1, NRXN2, TNIK, F5, RC3H1, TTC39B, SDK1, MC2R, ACACA, KNTC1, WDR11, EIF3M, DSG1, CYP4A22, SLITRK2, NDUFA13, CD38, NEDD1, PSMB4, DMRTC2, ID1, HOXA11, MLF2, SLC35C1, LRRC26, BICDL2, GSDMD, CDC50A, LIMA1, DLGAP5, PAX9, CFAP61, GTF3C3, GPRC6A, CCDC186, ALG5, SLAMF1, ZSCAN5A, LTBP4, SPEN, BNIP5, IFT80, HECW1, CHAC1, LRP4, TBC1D10C, ST13, CLK2, HSF4, QTMAN, ADGRV1, PI16, ADGRB3, ALOX5, WAPL, DDX56, LUZP2, GHSR, NOL8, PGLYRP4, ITIH6, KANK1, GRAMD1C, FAT2, KRT34, LRP1B, HSCB, H1-6, PCDH15, ZAN, NLRP3, PTPRB, FXR1, CFAP77, CD80, CYP4A11, TG

Column: cd-21-0291_supplementary_table_4_suppst4.xlsx-BrMET027-3-Ensembl_Gene_ID
Caption: Click here for additional data file
Genes (107): ARID4B, LRRC26, TBC1D10C, DSG1, LRP4, CHAC1, CLK2, BRAF, PRAC1, CCDC144A, ST13, PCDHGA9, CEP170B, ETS1, PGLYRP4, CDC50A, CYP4A11, CFAP77, KRT34, BICDL2, TP53, CYP4A22, ZSCAN5A, NEFM, ADGRV1, ADGRB3, CD38, SDK1, NLRP3, RAPGEF2, BNIP5, TMEM201, GIMAP7, LMAN1L, GHSR, NRXN2, ACACA, GPRC6A, ATP10A, AGAP3, LTBP4, PI16, ZBTB44, TTC16, TG, WDR11, CNOT3, ACOT11, SPEN, KCNT1, IFT80, WAPL, H1-6, ANKRD42, SAMSN1, DDX56, ID1, NOL8, LRP1B, ZNF568, TNIK, SPATC1, PAX9, GPATCH1, SLITRK2, FXR1, GORASP2, PTPRB, PLCG2, RC3H1, GTF2E1, F5, ZAN, ITIH6, CD80, PSMB4, KNOP1, HSCB, GTF3C3, HOXA11, PALS2, NDUFA13, HECW1, DMRTC2, TYMP, SLAMF1, KANK1, ARHGAP5, HSF4, ERMN, KRTAP2-2, MC2R, CLDN6, ALOX5, MLF2, LIMA1, NKX6-2, CFAP61, FAT2, GRM3, TCERG1L, QTMAN, EIF3M, SLC25A39, CACNA1B, CCDC186, GSDMD

Column: cd-21-0291_supplementary_table_4_suppst4.xlsx-BrMET027-3-Gene_Name
Caption: Click here for additional data file
Genes (106): TCERG1L, QTMAN, SPEN, GRM3, ZSCAN5A, TBC1D10C, GPRC6A, FXR1, TMEM201, ETS1, NRXN2, MLF2, TTC16, CACNA1B, CFAP77, F5, ADGRB3, CYP4A11, SDK1, NDUFA13, LRP4, PRAC1, PSMB4, CCDC186, ANKRD42, RC3H1, WDR11, CLK2, KRT34, ADGRV1, CEP170B, AGAP3, CD80, GSDMD, LRP1B, LTBP4, WAPL, LMAN1L, CLDN6, FAT2, ALOX5, GHSR, ACACA, NLRP3, CCDC144A, LIMA1, TG, NKX6-2, CFAP61, BICDL2, NOL8, KRTAP2-2, ST13, PGLYRP4, KCNT1, CD38, HSF4, ZAN, TYMP, IFT80, NEFM, RAPGEF2, PTPRB, ZNF568, CHAC1, GTF2E1, ARHGAP5, CDC50A, DSG1, CNOT3, PAX9, SPATC1, HECW1, SAMSN1, EIF3M, DMRTC2, ID1, H1-6, BRAF, ACOT11, DDX56, TP53, ITIH6, ARID4B, SLITRK2, GPATCH1, PI16, MC2R, GTF3C3, PCDHGA9, ATP10A, BNIP5, TNIK, LRRC26, HSCB, PLCG2, CYP4A22, KNOP1, ERMN, GIMAP7, KANK1, SLAMF1, ZBTB44, GORASP2, SLC25A39, HOXA11

Column: cd-21-0291_supplementary_table_4_suppst4.xlsx-BrMET028-1-Ensembl_Gene_ID
Caption: Click here for additional data file
Genes (122): STK26, SLC45A4, PPP2CB, SURF4, MLN, RYR2, SIPA1, DPH1, THRAP3, KRTAP10-2, PI16, USH2A, OR2T3, XPNPEP2, ALPK2, ONECUT2, ELAVL2, KIRREL3, MYH7, TRIO, CSNK1E, SEPTIN2, C20orf203, PNPLA1, DPPA3, DYRK1A, DDOST, FREM1, ETAA1, UBLCP1, SYT9, OPALIN, ZZZ3, PTPN22, ADGRG4, TVP23A, C1orf94, ANAPC1, HLA-G, DSCAM, CYP39A1, MUC17, NMNAT2, NLRP9, IGSF10, CMIP, CPLANE1, PRIMPOL, CEP350, MMP9, C1R, TULP1, ALB, MAP3K12, CNTN6, ECM2, AP4B1, PROX1, EPPK1, CD1C, NPHP4, ARHGAP17, HOGA1, GARS1, CHURC1, KCNC4, FIBCD1, DOK4, PLCH1, OTOGL, PROSER1, PRAMEF7, PCDH15, SHC3, BRAF, OR4K1, NHLRC3, GUCY1A2, COL24A1, VPS13D, ATN1, RAD50, TMEM215, VPS4B, SACK1A, LIPA, ATP13A4, ADAMTS20, OR6C75, GALNT12, PGLYRP4, TP53, CASP14, DSG3, CNTRL, MAGEC2, BHLHA9, KRT73, IFI44L, WFDC2, LRP5, ARRB2, TNC, CDK4, SIPA1L1, CCDC120, ZNF784, EXPH5, ZZEF1, UBE2U, PGLS, OR1D2, DENND2D, ASTN2, FRMD4A, STRA8, MECOM, TDRD10, XKR3, CACNA1I, CYFIP2, OR8A1

Column: cd-21-0291_supplementary_table_4_suppst4.xlsx-BrMET028-1-Gene_Name
Caption: Click here for additional data file
Genes (119): ELAVL2, USH2A, PGLYRP4, GALNT12, ADAMTS20, PGLS, TNC, FRMD4A, VPS13D, DDOST, SLC45A4, MAGEC2, CCDC120, ECM2, TRIO, PI16, CYP39A1, PROX1, UBLCP1, NLRP9, NPHP4, VPS4B, ETAA1, HLA-G, CDK4, COL24A1, PLCH1, EXPH5, ANAPC1, ASTN2, FREM1, PPP2CB, BRAF, CMIP, KCNC4, THRAP3, DPH1, TP53, TULP1, C1R, XPNPEP2, MUC17, C1orf94, NMNAT2, IGSF10, ALPK2, PTPN22, STRA8, TVP23A, IFI44L, AP4B1, TDRD10, HOGA1, CNTN6, GUCY1A2, MAP3K12, SACK1A, RAD50, DPPA3, SURF4, ZZEF1, SYT9, MECOM, ATP13A4, DSCAM, NHLRC3, OR6C75, DENND2D, MYH7, OR1D2, CEP350, PCDH15, RYR2, ONECUT2, C20orf203, CPLANE1, OTOGL, CACNA1I, CYFIP2, UBE2U, KIRREL3, CHURC1, PRAMEF7, LIPA, SIPA1L1, DSG3, STK26, MMP9, TMEM215, EPPK1, LRP5, CD1C, WFDC2, OR8A1, ALB, KRT73, MLN, CSNK1E, FIBCD1, ATN1, OR2T3, SIPA1, CNTRL, ARHGAP17, ADGRG4, OR4K1, KRTAP10-2, BHLHA9, OPALIN, DOK4, CASP14, PNPLA1, ZNF784, PRIMPOL, DYRK1A, PROSER1, XKR3, SHC3, ARRB2

Column: cd-21-0291_supplementary_table_4_suppst4.xlsx-BrMET028-2-Ensembl_Gene_ID
Caption: Click here for additional data file
Genes (124): GARS1, OR8A1, SURF4, DDOST, DPPA3, HLA-G, PNPLA1, HMCN1, KIRREL3, ATP2B2, CCDC120, MMP9, GUCY1A2, DOK4, UBLCP1, CPLANE1, XKR3, MUC17, IGSF10, TULP1, FIBCD1, OR1D2, RYR2, ARHGAP17, PI16, BHLHA9, PLCH1, C1R, SEPTIN2, ASPN, DYRK1A, SACK1A, PGLYRP4, PGLS, ADGRG4, CNTRL, TDRD10, DSG3, MLN, ADAMTS20, MAGEC2, SLC45A4, SIPA1, C20orf203, ETAA1, VPS13D, CNTN6, EPPK1, NHLRC3, ASTN2, RAD50, TRIO, CMIP, TP53, MAP3K12, MECOM, CYFIP1, FBXW7, KCNC4, COL24A1, NPHP4, WFDC2, EXPH5, NLRP9, PTPN22, CDK4, SIPA1L1, PPP2CB, CYP39A1, THRAP3, OPALIN, ALPK2, IFI44L, ZZZ3, OR6C75, GALNT12, USH2A, NRG3, ATN1, PCDH11Y, PROX1, TMEM215, DENND2D, ZNF784, BRAF, TVP23A, FREM1, OR4K1, PRAMEF7, ALB, CD1C, NMNAT2, CEP350, LIPA, ATP13A4, ECM2, MYZAP, XPNPEP2, STRA8, PROSER1, DENND4A, CHURC1, OTOGL, MZF1, CSNK1E, ARRB2, AP4B1, C1orf94, MYH7, TNC, KRT73, UBE2U, KRTAP10-2, CACNA1I, ELAVL2, CYFIP2, VPS4B, CASP14, STK26, SYT9, SHC3, DSCAM, LRP5, ZZEF1

Column: cd-21-0291_supplementary_table_4_suppst4.xlsx-BrMET028-2-Gene_Name
Caption: Click here for additional data file
Genes (121): XPNPEP2, DENND4A, PROSER1, ADGRG4, PCDH11Y, COL24A1, FREM1, CD1C, ALB, GUCY1A2, CYP39A1, PRAMEF7, ARHGAP17, DSG3, MECOM, MYH7, MAGEC2, ALPK2, CYFIP2, MMP9, ATP13A4, NHLRC3, ZNF784, ADAMTS20, BHLHA9, EPPK1, MZF1, PI16, THRAP3, DDOST, PGLYRP4, HLA-G, PROX1, ECM2, STK26, MUC17, ETAA1, WFDC2, TMEM215, XKR3, DSCAM, DPPA3, CASP14, CSNK1E, USH2A, RAD50, DENND2D, SLC45A4, PLCH1, TRIO, TULP1, PTPN22, ATN1, DOK4, CHURC1, MLN, SHC3, TP53, ASPN, NRG3, KRTAP10-2, MYZAP, MAP3K12, OR4K1, TNC, ARRB2, C1orf94, VPS13D, RYR2, C1R, CCDC120, ZZEF1, OPALIN, CMIP, NLRP9, DYRK1A, CNTRL, CNTN6, ASTN2, LIPA, BRAF, CACNA1I, ELAVL2, UBE2U, NMNAT2, TVP23A, GALNT12, SIPA1, NPHP4, SIPA1L1, OR8A1, LRP5, C20orf203, STRA8, SYT9, KRT73, ATP2B2, FBXW7, AP4B1, HMCN1, UBLCP1, TDRD10, IGSF10, SURF4, VPS4B, KIRREL3, OR1D2, OR6C75, OTOGL, KCNC4, FIBCD1, SACK1A, CPLANE1, PPP2CB, IFI44L, CDK4, CYFIP1, PGLS, PNPLA1, CEP350, EXPH5

Column: cd-21-0291_supplementary_table_4_suppst4.xlsx-BrMET028-3-Ensembl_Gene_ID
Caption: Click here for additional data file
Genes (121): CNTN6, SURF4, DOK4, OR4K1, LRP5, MECOM, AP4B1, MLN, EXPH5, GALNT12, PTF1A, CDY2A, KRT73, XPNPEP2, TMEM215, NLRP9, CASP14, CCDC120, CYFIP2, MAGEC2, BHLHA9, OR8A1, COL24A1, ZNF784, DDX10, ZZZ3, SFXN5, SLC9A4, ARHGAP17, CNTRL, MYH7, VPS4B, OPALIN, TVP23A, POLR3B, SHC3, STRA8, OR1D2, PROSER1, ATP13A4, ALPK2, PLCH1, LIPA, DENND2D, OTOGL, TP53, MMP9, DPPA3, ATN1, ECM2, MUC17, GUCY1A2, ETAA1, CMIP, C1orf94, ASTN2, NMNAT2, MAP3K12, DYRK1A, SIPA1L1, C1R, SACK1A, XKR3, CHURC1, DGUOK, TDRD10, PGLS, DDOST, NPHP4, WFDC2, CD1C, DSCAM, KCNC4, ADAMTS20, SGPL1, HLA-G, LTN1, KIRREL3, ADGRG4, FIBCD1, SIPA1, CACNA1I, CSNK1E, CDH11, CYP39A1, PTPN22, OR6C75, DENND4A, RAD50, PNPLA1, NHLRC3, TRIO, SLC45A4, TRIM52, ALB, EPPK1, CDK4, CEP350, PPP2CB, TNC, UBLCP1, IFI44L, C20orf203, TULP1, GCOM1, RYR2, IGSF10, USH2A, SYT9, TPRN, STK26, CPLANE1, PROX1, ZZEF1, BRAF, VPS13D, FREM1, DSG3, ARRB2, THRAP3, PI16

Column: cd-21-0291_supplementary_table_4_suppst4.xlsx-BrMET028-3-Gene_Name
Caption: Click here for additional data file
Genes (120): RAD50, MUC17, TNC, CDY2A, EPPK1, ASTN2, COL24A1, CEP350, ALPK2, NPHP4, PPP2CB, CASP14, SLC45A4, KIRREL3, LIPA, ALB, DDOST, TDRD10, IFI44L, OR4K1, SLC9A4, SGPL1, OR1D2, DOK4, THRAP3, GUCY1A2, NLRP9, MMP9, MYH7, DSG3, ECM2, NHLRC3, DDX10, TULP1, OR8A1, ADGRG4, NMNAT2, SFXN5, BRAF, MAGEC2, UBLCP1, ZNF784, PI16, CNTN6, CNTRL, VPS13D, WFDC2, TPRN, DPPA3, GALNT12, CSNK1E, PGLS, HLA-G, TRIM52, PNPLA1, SIPA1, PLCH1, SIPA1L1, AP4B1, CPLANE1, XPNPEP2, CDK4, POLR3B, IGSF10, CYP39A1, DGUOK, EXPH5, RYR2, GCOM1, ETAA1, MLN, PROX1, OR6C75, KRT73, CHURC1, OTOGL, ATP13A4, XKR3, CD1C, LRP5, DENND4A, ARRB2, DSCAM, SACK1A, CDH11, PROSER1, STK26, C1orf94, FIBCD1, ATN1, MECOM, ARHGAP17, CYFIP2, CCDC120, DENND2D, PTPN22, PTF1A, OPALIN, TP53, CACNA1I, LTN1, ZZEF1, SURF4, ADAMTS20, CMIP, C1R, C20orf203, TVP23A, BHLHA9, KCNC4, TMEM215, USH2A, SHC3, STRA8, MAP3K12, FREM1, DYRK1A, SYT9, VPS4B, TRIO

Column: cd-21-0291_supplementary_table_4_suppst4.xlsx-BrMET058-2-Ensembl_Gene_ID
Caption: Click here for additional data file
Genes (668): ALK, CERCAM, PCDH8, GRWD1, HDAC6, DLG3, CXCL10, UTP20, ZAN, HOXB7, EP400, DACH2, LRRFIP1, ADGRV1, BTBD2, SMARCA2, ITGA2, GPC3, ADGRL3, NLGN3, CLDN14, ATP10D, C4B, MBTPS2, CLIP2, NR0B1, SLC15A1, WDR47, CBX8, PRMT3, VPS53, CA2, RFX6, BNIP2, NMNAT1, ZMYM3, KCNG1, USH2A, UCHL3, KRT33A, UXS1, GLA, GJA5, UGT2B15, KCNH5, SHANK1, IL36RN, AGA, LIMS1, CDS2, OR5P2, TRPM5, UTP14C, RPGRIP1L, CRY2, TAF1L, SOX3, ARMCX2, PCDHB1, NPY2R, SACK1B, FEZ2, MTMR12, EXD2, NR4A3, DTNB, HAMP, CLDN19, SF3A2, HADHA, GALNTL6, OR2W3, CFAP298, COL21A1, TAS2R38, CPLANE2, SARS2, RGS7, MRPS24, KCNQ4, RYR2, ASAP3, KANK3, TNPO2, KLK14, OR51I2, PLCD3, ZNF10, SCRN2, UBE3C, WNT5B, CR2, MMP21, KRAS, LRRC66, F8A3, GUCY1A2, SPTA1, ADAR, MIGA2, DST, ATP13A2, COLEC11, CFAP92, PRTG, PDE5A, AKAP12, KIFC2, CELF6, KIF13B, KRTAP9-1, ADGRA1, TRPC4, CD33, ANKLE2, SLC4A10, TSPYL2, PARP2, ANKRD26, SGCA, ST18, AICDA, ITGA8, CENPK, ZNF430, POSTN, NAA15, RLN3, BMPR2, UGT2B17, EXOC4, ORC5, NMBR, TRMT61B, SAMD9L, BOD1L1, BBS5, NFASC, OR2T34, KLK11, PCSK1N, DISP3, KCNH6, PXDNL, PTPN5, ZNF71, USP36, MED12, MLNR, REM1, POLR3B, TBX2, APAF1, FBXO45, IGF2R, SNRNP40, ATP1B4, CCZ1B, NPIPB9, ZNF331, FBXL7, IL36G, CCL13, RIMS1, PTPRN, LAMA5, DYRK1B, OR10J5, ATXN2, POTEI, RABGAP1L, DCUN1D4, TECTA, ST3GAL1, PCDHA10, SMO, PCDHB13, ARSH, TBCC, STEEP1, ARHGAP35, GCGR, ZNF160, KCNJ14, TBX15, L1CAM, RADX, HTR1B, CS, STAB1, CCL7, STXBP6, HSP90B1, DPPA4, CRISPLD1, KIF4A, OR51L1, PCDH7, EPHA6, ATP2B1, UTP23, MAGEC1, KLHL34, SLITRK2, FAM47A, CXADR, NLRP4, PPFIA4, TGIF2LX, MCMDC2, HTR1E, MED14, INPP5A, EIF4G3, SBF1, PCDHGB3, ZNF655, PPP1R16A, ANKRD49, DHX37, SYT4, HOXB13, KRTAP26-1, IFT140, HERC6, TP53, TTC29, WNK3, TRO, SPEN, MAP7D2, AP2B1, ADGRB2, MYO1F, OR10Z1, CHRNA1, CDH18, BLTP1, ADGRG7, SYCP2L, CAPRIN2, OR2G3, OR8K3, ZNF841, TSLP, EPHB4, PIGR, CDH20, BCL11A, HSFX1, APEX2, GAD2, IARS1, MYF5, TMEM132D, EIF3C, POLQ, LAMC1, CD163, MTRR, SOAT2, MUC4, SPEF2, CACNA2D1, MAP3K10, FRY, DOCK6, ZIC4, TMPRSS5, RGPD3, GRIN2C, TXLNG, RRP1B, SEC14L5, TDRD5, EIF3CL, TMTC1, PTPRC, CTAGE1, SMC1B, FBXL13, SNTG2, CASP14, CD1B, ZBTB18, REG1A, NBR1, KCNT2, NRXN1, PZP, NCR2, SERPINC1, CPNE5, ZNF528, LRRCC1, NOS3, ZNF136, HK3, UBR5, REG3A, RASL11B, CREBRF, H2BC7, LGMN, DDR2, OTUD7A, ANK1, CDK5RAP1, MAP3K7, SLC15A3, NANOG, RGPD2, KRTAP10-2, IMPG1, COIL, AFF2, NOA1, SCN2A, GARIN6, DIS3, EGFR, PLXNA3, DHX9, ROS1, ARSF, PRLHR, PDZK1, ZFP57, EFCAB14, TSHZ3, MAMLD1, CAMTA2, NOS2, EVC2, SPRY1, TRHDE, COPE, ART1, CCZ1, OR8I2, LHFPL5, OR8U1, IL27, FMNL3, ZNF479, AURKC, TCP11X1, IGF2BP1, FKBP9, SCEL, SEL1L2, RAPGEF2, AP1M2, CACNA1B, PIK3C2G, EMILIN1, RHPN1, DNAH9, FAM78B, UGT2B4, MAGEB18, CPXCR1, ZNF157, GRIK2, ADAM33, SLC38A12, ADGRG6, ENOX2, NR4A2, PMFBP1, BMP5, TIMM8A, XIRP2, TP73, WDR36, GAB3, SEMA5A, HAAO, KIF15, RPH3A, CCN5, EIF3A, CYP4F3, STK36, FAM13B, DNAAF3, DMD, PTPRZ1, RNF212, CD9, DSTYK, NAF1, FOXC2, CRLF1, OR52I2, ENTPD7, ADGRL2, SYNE2, TTI2, NEXMIF, PDLIM3, GALNT13, SAMD9, HOXA3, TMEM74, NT5C2, PCDH11X, F13A1, C3orf70, PLG, TMEM11, HSFX2, RAB3C, FOXL1, CBLN1, ACOX3, FAM234B, TBC1D4, MYL7, CD47, ZBTB11, PRICKLE3, CD207, TLR7, MCM3AP, AADACL2, PLAUR, CPS1, KDR, LRRN3, PCDH11Y, NCOR2, MYO18B, H2BC3, MAML2, RP1L1, MBNL2, MTMR8, OAS1, LAP3, CNTRL, PKD2, SYT10, BBX, LY75, MTHFD1, BRWD3, ROBO1, CHI3L1, NAV3, FHOD3, OR11H12, CAP2, TSC2, CGB5, MIB2, RGPD1, TAAR1, CNOT6, HOXB2, DYNC1I2, GPR108, GRIK3, MRGPRX1, CYP11B2, DDX39A, GASK1B, LRP2, DPYD, PAPPA2, HS3ST2, KIFAP3, PCDH19, TRMT1L, DOCK7, OR10H4, H2BC5, SPATA31A5, TRPM2, PPP2R5A, ATRNL1, NUBP1, ACSS3, ZFC3H1, TRPM4, CUX2, OR2T1, SRPX2, HSD3B2, EED, NOP16, GCN1, DLGAP5, OR6K3, MUC7, BCL11B, PCDHGA10, TRPS1, GDF10, PEX5, HUWE1, GBP6, TFR2, GRID2, NLRP12, OVCH1, MAGEB6, PRC1, FBXO40, THADA, BORA, HSPA13, PHPT1, USP19, RXFP2, MOS, CSPG4, MACC1, OPTC, MAGEE1, PLEC, STON2, HSP90AA1, TM6SF2, ZNF285, CNTNAP2, EYS, POLR1A, GRIK1, MORC1, OR2J3, GFRA3, VCAN, ESR1, MYO7B, EDEM3, SLC16A14, GP2, TUSC3, NEB, SH3PXD2B, TCP11X2, PTPN18, KHDRBS1, GABRA3, RIC8A, RTN1, BMP8A, COLEC12, TCL1A, IKBKG, CACNA1E, PKP3, ADCY1, MFSD12, TESC, CRB1, MTOR, HEPH, RSF1, MPP2, DELE1, TRIL, CHM, MAPKAPK3, CDH17, OR2C3, SLU7, ZP2, NR2E1, SIGLEC8, KIAA1549L, HTR2C, SPATA13, CPNE8, NLRP7, TJP3, ZNF615, INPP4B, JMJD8, CSF1R, GLI1, LAIR1, CFH, ZCCHC14, CHD4, CBLL2, PRAMEF15, IGSF9, B3GALT5, SH3TC2, CXCR5, SERPINA1, ABCA10, GRM8, WRNIP1, CACNA1F, ALX3, OR1D2, RGSL1, SYT11, KRT25, TSPAN12, ATRX, CATSPER2, NTRK3, STAG3, CNGA3, ZNF300, ATP13A5, OR6P1, CHD8, SNTG1, C8orf48, PEX11B, DLX6, ZC3H12B, GDA, UNC5D, MTERF1, KCNA10, OR51G1, RGPD4, SOWAHD, GRIN2A, ZNF800, ZNF135, NRXN3, KRT37, RP1, LANCL3, OR2B11, CDH4, FANCI, MITD1, TRPV5, TBX21, DPY19L1, ARHGEF6, RAG1, LUC7L, DNAH5, WDFY1, FAM170A, MAST3, ARHGEF5, NUCB1, CCDC110, ABHD17C, OR9A4, CCDC86, DYNC2I1, C4A, LMTK2, PTGR2, UTS2B, METRN, THBS2, XPNPEP2, BRINP3, HHLA2, LRRC32, AOC1, MASP1, LONRF3, KIAA0753, GPR174, ITGA10
